Paper: PMC11539757
Gene lists read by software from the paper's tables and supplementary files (Rummagene). Names were converted to human gene symbols, whatever the organism studied; row order is not kept.

Column: 12917_2024_Article_4339.nxml-Table_2-Gene_Symbol
Genes (116): ACADVL, ACAT1, ACOX2, ACSL1, ACTB, ADI1, AHNAK, AIF1, AIFM1, ALDH3A2, ARCN1, ASGR2, ASPDH, ATL3, C3, CAD, CBS, CHDH, CMPK1, COPG1, CPT2, CRYZ, CYP2E1, DBNL, DCXR, DDX17, DNPH1, EEF1A2, EIF4B, ETHE1, FAM47E, FGB, FKBP4, FLNA, FMO5, GBE1, GFPT1, GMDS, GPD1, GPHN, HAGH, HDLBP, HMGB1, HNRNPF, HNRNPU, HPX, HSD17B2, HSP90AB1, HYOU1, IARS2, IMMT, IQGAP2, KRT13, KRT15, KRT18, KRT8, LDHD, LGMN, LMO7, MAN2B1, MT1A, MTHFD1, MTPN, MYH11, MYH14, MYH9, NME1, PAH, PCK1, PCMT1, PDIA3, PDLIM5, PDZK1, PEF1, PFKL, PGAM2, PHYH, PKLR, PLG, PRPS2, PSMB4, PSMD1, PSMD2, PTGR1, PYGB, PYGL, PYGM, RPL36A-HNRNPH2, RPL8, RPS6, RTN3, SEC14L2, SERPINA1, SLC25A10, SLC2A2, SNRPA, SNRPD2, SNX5, SRI, STIP1, STT3B, SUCLG1, TF, TLN2, TMSB4X, TNNT1, TPM3, TPM4, TPP2, TTC38, VARS1, VARS2, VIM, VPS26B, XDH, YARS1

Column: 12917_2024_Article_4339.nxml-Table_3-Gene_Symbol; 12917_2024_4339_MOESM6_ESM.xls-significantnonFDR-Gene_Symbol
Genes (8): AHNAK, CARNS1, CHDH, FGA, GBE1, MAN2B1, PCK1, SERPINA1

Column: 12917_2024_Article_4339.nxml-Table_4-Gene_Symbol; 12917_2024_4339_MOESM7_ESM.xls-significantnonFDR-GeneID; 12917_2024_4339_MOESM7_ESM.xls-cyto_default_node-Pig_Gene_Name
Genes (48): ACO1, ACOT4, ACTA1, ACTA2, ACTC1, ACTG2, AGMAT, AHSG, ARF1, ARF3, ARF4, CBS, CMBL, CNDP2, DPP7, ECHS1, ECI1, ETHE1, FASN, FH, FIS1, FMO5, GAPDH, GCDH, GPD1L, IARS2, IMMT, LRRC59, MTPN, MYH11, MYH14, MYL12A, MYL7, NDUFS1, NQO1, PCBD1, PEF1, PGAM1, PHYH, PKLR, PRDX5, SPR, SRSF1, SULT1A3, TPM3, TUBB3, TUBB4A, TUBB4B

Column: 12917_2024_4339_MOESM5_ESM.xls-significantnonFDR-Gene_Symbol
Genes (117): ACADVL, ACAT1, ACOX2, ACSL1, ACTB, ADI1, AHNAK, AIF1, AIFM1, ALDH3A2, ARCN1, ASGR2, ASPDH, ATL3, C3, CAD, CBS, CHDH, CMPK1, COPG1, CPT2, CRYZ, CYP2E1, DBNL, DCXR, DDX17, DNPH1, EEF1A2, EIF4B, ETHE1, FAM47E, FGB, FKBP4, FLNA, FMO5, GBE1, GFPT1, GMDS, GPD1, GPHN, HAGH, HDLBP, HMGB1, HNRNPF, HNRNPU, HPX, HSD17B2, HSP90AB1, HSPB1, HYOU1, IARS2, IMMT, IQGAP2, KRT13, KRT15, KRT18, KRT8, LDHD, LGMN, LMO7, MAN2B1, MT1A, MTHFD1, MTPN, MYH11, MYH14, MYH9, NME1, PAH, PCK1, PCMT1, PDIA3, PDLIM5, PDZK1, PEF1, PFKL, PGAM2, PHYH, PKLR, PLG, PRPS2, PSMB4, PSMD1, PSMD2, PTGR1, PYGB, PYGL, PYGM, RPL36A-HNRNPH2, RPL8, RPS6, RTN3, SEC14L2, SERPINA1, SLC25A10, SLC2A2, SNRPA, SNRPD2, SNX5, SRI, STIP1, STT3B, SUCLG1, TF, TLN2, TMSB4X, TNNT1, TPM3, TPM4, TPP2, TTC38, VARS1, VARS2, VIM, VPS26B, XDH, YARS1

Column: 12917_2024_4339_MOESM5_ESM.xls-cyto-Human_gene_name
Genes (128): ACADVL, ACAT1, ACOX2, ACSL1, ACTB, ADI1, AHNAK, AIF1, AIFM1, ALDH3A2, ARCN1, ASGR2, ASPDH, ATL3, C3, CAD, CBS, CES1, CFL2, CHDH, CMPK1, COPG1, CPT2, CRYZ, CYP2E1, CYP3A4, CYP3A43, DBNL, DCXR, DDX17, DNPH1, EEF1A2, EIF4B, ETHE1, FAM47E, FGB, FKBP4, FLNA, FMO5, GBE1, GFPT1, GLYAT, GMDS, GPD1, GPHN, HAGH, HDLBP, HMGB1, HNRNPF, HNRNPU, HPX, HSD17B2, HSD17B3, HSP90AB1, HSPB1, HYOU1, IARS2, IMMT, IQGAP2, KRT13, KRT15, KRT18, KRT8, LDHD, LGMN, LMO7, MAN2B1, MT1A, MT4, MTHFD1, MTPN, MYH11, MYH14, MYH9, NME1, PAH, PCK1, PCMT1, PDIA3, PDLIM5, PDZK1, PEF1, PFKL, PGAM2, PHGDH, PHYH, PKLR, PLG, PRPS2, PSMB4, PSMD1, PSMD2, PTGR1, PYGB, PYGL, PYGM, RPL11, RPL14, RPL36A-HNRNPH2, RPL8, RPS6, RTN3, SEC14L2, SERPINA2, SERPINA3, SLC25A10, SLC2A2, SNRPA, SNRPD2, SNX5, SRI, STIP1, STT3B, SUCLG1, TF, TLN2, TMSB4X, TNNT1, TPM3, TPM4, TPP2, TTC38, VARS1, VARS2, VIM, VPS26B, XDH, YARS1

Column: 12917_2024_4339_MOESM5_ESM.xls-cyto-Pig_gene_name
Genes (118): ACADVL, ACAT1, ACOX2, ACSL1, ACTB, ADI1, AHNAK, AIF1, AIFM1, ALDH3A2, ARCN1, ASGR2, ASPDH, ATL3, C3, CAD, CBS, CFL2, CHDH, CMPK1, COPG1, CPT2, CRYZ, CYP2E1, DBNL, DDX17, DNPH1, EEF1A2, EIF4B, ETHE1, FAM47E, FGB, FKBP4, FLNA, FMO5, GBE1, GFPT1, GMDS, GPD1, GPHN, HAGH, HDLBP, HMGB1, HNRNPF, HNRNPU, HPX, HSD17B2, HSP90AB1, HSPB1, HYOU1, IARS2, IMMT, IQGAP2, KRT13, KRT15, KRT18, KRT8, LDHD, LGMN, LMO7, MAN2B1, MT1A, MTHFD1, MTPN, MYH11, MYH14, MYH9, NME1, PAH, PCK1, PCMT1, PDIA3, PDLIM5, PDZK1, PEF1, PFKL, PGAM2, PHGDH, PHYH, PKLR, PLG, PRPS2, PSMB4, PSMD1, PSMD2, PTGR1, PYGB, PYGL, PYGM, RPL36A, RPL8, RPS6, RTN3, SEC14L2, SERPINA1, SLC25A10, SLC2A2, SNRPA, SNRPD2, SNX5, SRI, STIP1, STT3B, SUCLG1, TF, TLN2, TMSB4X, TNNT1, TPM3, TPM4, TPP2, TTC38, VARS1, VARS2, VIM, VPS26B, XDH, YARS1

Column: 12917_2024_4339_MOESM6_ESM.xls-cyto-Pig_Gene_Symbol; 12917_2024_4339_MOESM6_ESM.xls-cyto-Human_Gene_Symbol
Genes (9): AHNAK, AK4, CARNS1, CHDH, FGA, GBE1, MAN2B1, PCK1, SERPINA1

Column: 12917_2024_4339_MOESM7_ESM.xls-cyto_default_node-Human_Gene_name
Genes (51): ACO1, ACOT4, ACTA1, ACTA2, ACTC1, ACTG2, AGMAT, AHSG, ARF1, ARF3, ARF4, CBS, CMBL, CNDP2, DPP7, ECHS1, ECI1, ETHE1, FASN, FH, FIS1, FMO5, GAPDH, GCDH, GPD1L, IARS2, IMMT, LRRC59, MTPN, MYH11, MYH14, MYL12A, MYL7, NDUFS1, NOMO1, NQO1, PCBD1, PEF1, PGAM1, PHYH, PKLR, PRDX5, SERPINA3, SPR, SRSF1, SULT1A3, TPM3, TUBA1B, TUBB3, TUBB4A, TUBB4B
